Paper: PMC12673074
Gene lists read by software from the paper's tables and supplementary files (Rummagene). Names were converted to human gene symbols, whatever the organism studied; row order is not kept.

Column: 41598_2025_Article_24628.nxml-Table_1-18s
Genes (9): EGFR WNT1 STAT3 PARP1 TP53 FAS BAX MAPK4 NOTCH2
